Paper: PMC9152281
Gene lists read by software from the paper's tables and supplementary files (Rummagene). Names were converted to human gene symbols, whatever the organism studied; row order is not kept.

Column: Table1.docx-1-Gene
Caption: Click here for additional data file
Genes (20): GRM6, CNGB1, RS1, NEFL, GUCY2F, CNGA4, ANKMY2, PRPH, SLC25A22, GABRR1, GUCA1B, GUCA2B, PROM1, GNAT1, ROM1, SLC25A18, SAG, CRYBB2, GUCA1C, NEFH
